Paper: PMC13554496
Gene lists read by software from the paper's tables and supplementary files (Rummagene). Names were converted to human gene symbols, whatever the organism studied; row order is not kept.

Column: ADVS-9999-e77666-s001.docx-0-Gene; ADVS-13-e77666-s001.docx-0-Gene
Genes (6): BOP1, SREBF1, ACLY, HSPA5, FTSJ3, FASN
